Paper: PMC9044693 (part 2 of 3)
Gene lists read by software from the paper's tables and supplementary files (Rummagene). Names were converted to human gene symbols, whatever the organism studied; row order is not kept.

Column: mmc2.xlsx-Table_S2C-Unnamed_1
Genes (1305): AARSD1, ABCA12, ABCC10, ABCG8, ABHD10, ACER1, ACHE, ACOT7, ACOT8, ACP2, ACP6, ACRV1, ADA, ADAM15, ADAM21, ADAM7, ADAMTS12, ADAMTS14, ADAMTS4, ADAMTSL5, ADAP1, ADCY3, ADISSP, ADORA1, ADPRHL1, ADRM1, ADTRP, AEBP1, AGBL2, AGBL5, AGFG2, AGK, AGR3, AGRN, AGRP, AHSA1, AHSG, AIDA, AIG1, AIMP2, ALK, ALKBH3, ALOX5AP, ALPP, AMY1A, ANAPC4, ANGPTL6, ANKRD34A, ANKRD53, ANKS1A, ANKS6, ANLN, ANP32B, APCS, APEH, APOH, ARF1, ARHGAP11A, ARHGAP11B, ARHGAP39, ARHGEF1, ARMC10, ARTN, ASAP1, ASPHD1, ASTE1, ASTN2, ASXL1, ATAD3A, ATAD3B, ATOH7, ATP13A2, ATP5MF, ATP5MJ, ATP6V0E2, ATP6V1C2, ATPAF1, AUNIP, AUP1, AVEN, AXL, B3GNT4, B3GNT8, B4GALT2, B4GALT4, BABAM2, BAG3, BAIAP2L1, BAIAP2L2, BAK1, BANF2, BATF3, BAZ1B, BBLN, BCAS4, BCL2L1, BCL2L12, BCL7C, BDKRB1, BEGAIN, BFSP1, BICDL2, BID, BIRC7, BLM, BMP8B, BNIP2, BNIP3, BOLL, BPI, BRI3, BRMS1, BSG, BSND, BTG2, BUB1, BUB1B, BZW2, C11orf16, C11orf24, C12orf56, C1QB, C1QC, C1QL4, C1QTNF6, C1orf35, C1orf50, C1orf54, C2, C2orf76, C3orf22, C4A, C4BPA, C4BPB, C5orf22, C8A, C8orf76, C9orf78, CA14, CABP7, CACNB1, CALCB, CAPG, CAPN10, CARD19, CASP2, CASS4, CATSPER1, CATSPER4, CBARP, CBLC, CBX3, CCAR1, CCDC14, CCDC150, CCDC167, CCDC27, CCDC28B, CCDC34, CCDC59, CCL13, CCL26, CCNF, CCNL2, CD1B, CD1C, CD2BP2, CD5L, CD81, CD93, CDC16, CDC25A, CDC25B, CDC25C, CDC45, CDCA3, CDCA4, CDCA5, CDCA7, CDCA7L, CDCA8, CDH15, CDH3, CDK11A, CDK2, CDT1, CEBPB, CEL, CENPE, CENPK, CENPM, CENPN, CENPQ, CENPU, CENPW, CEP55, CEP70, CERS5, CFAP144, CFAP210, CFAP36, CFAP45, CFAP53, CFAP77, CFAP90, CFD, CFHR2, CFHR5, CFL1, CGB2, CGN, CHAC1, CHCHD2, CHCHD3, CHCT1, CHD7, CHLSN, CHPF2, CHRD, CHRNA1, CHRNA4, CHRNA5, CHRND, CHRNG, CHST12, CHST13, CHTF18, CHTOP, CIB3, CIMAP1A, CINP, CIP2A, CIT, CKAP2, CKAP2L, CLBA1, CLCN2, CLDN18, CLIC1, CLSPN, CMC1, CMSS1, CMTM3, CNPY3, CNPY4, COG4, COL11A2, COL1A2, COL27A1, COL3A1, COL5A2, COL5A3, COL6A3, COL6A5, COL9A3, COMMD10, COX4I2, CPNE1, CPXM1, CPZ, CRABP2, CRP, CRYBA2, CRYBG2, CSKMT, CSRP1, CST3, CST5, CST6, CT45A3, CT45A5, CTNNBIP1, CTNNBL1, CTRC, CTSZ, CTTN, CTU2, CUL7, CXXC1, CYB561, CYBA, DACT1, DAGLB, DALRD3, DAPL1, DAXX, DBNL, DCAF4, DCST1, DCTN2, DDR1, DDRGK1, DDX27, DECR1, DEK, DENND2A, DENND3, DEPDC1, DEPP1, DFFB, DGKI, DGKQ, DGUOK, DHX34, DIABLO, DIPK1A, DLC1, DLGAP4, DLGAP5, DLX1, DLX2, DLX4, DLX6, DMAC2, DMAC2L, DMBX1, DMRTA2, DMRTB1, DMWD, DNAAF11, DNAAF5, DNAJC10, DNAJC2, DNMT3B, DNPH1, DNTTIP1, DOC2A, DONSON, DOT1L, DPF1, DPH2, DPM3, DRD3, DROSHA, DTL, DTX2, DTX3L, DUSP14, DUSP15, DVL1, DVL3, E2F2, E2F4, E2F7, ECE2, EDC4, EFCAB11, EFHD2, EFNA1, EFNA2, EGLN2, EHMT2, EIF2AK1, EIF3B, EIF4EBP1, EIF4G1, EIPR1, ELOVL1, EMC10, EME1, ENTPD1, ENTR1, ENTREP3, EPHA8, EPOR, EPPIN, EPRS1, EPS8L1, EREG, ERF, ERGIC1, ESPL1, ESYT1, EVPL, EWSR1, EXD1, EXOSC10, EXOSC5, FABP12, FAM110A, FAM120B, FAM131A, FAM161A, FAM162A, FAM25A, FAM3B, FAM53A, FANCD2, FANCE, FANCF, FANCI, FAP, FBXL19, FBXO24, FBXO32, FBXO41, FBXO43, FCGR1A, FCGR2B, FCGR3A, FCRLA, FEZF1, FGD2, FGF8, FGFR3, FIBCD1, FKBPL, FLAD1, FNDC11, FNDC4, FOSL1, FOXK1, FOXL2, FOXM1, FOXP4, FOXS1, FRMD4A, FSHR, FSIP1, FUCA2, FZD6, GAL, GAL3ST1, GALK1, GARIN6, GBX2, GCM1, GDF2, GGCX, GGH, GGT7, GHRHR, GINS1, GJA10, GJA4, GJA8, GJB2, GJC2, GLI3, GLMN, GLMP, GMEB2, GMNN, GNAS, GNB1L, GNL1, GNL3, GNS, GOLGA6L1, GOLGA6L6, GOLGA7B, GOLGB1, GPATCH4, GPR137, GPR139, GPR141, GPR152, GPR161, GPR20, GPR3, GPR37, GPR39, GPRC5D, GPRIN1, GPS2, GPSM3, GPX6, GRAMD1C, GRB14, GRINA, GRP, GSAP, GTF2E1, GTF2IRD1, GTF3C5, GTSE1, GUCA2A, GUK1, GUSB, H1-1, H1-10, H1-3, H1-4, H2AZ2, H4C7, HASPIN, HAT1, HAUS8, HBQ1, HCK, HELZ, HES4, HIGD2B, HIP1, HIRIP3, HJURP, HLTF, HLX, HM13, HMGA1, HMGA2, HMGB3, HMGXB3, HMMR, HMOX2, HMX2, HNRNPAB, HNRNPC, HNRNPH1, HNRNPR, HOXA11, HOXB13, HOXB7, HOXC5, HPDL, HPR, HRH1, HRH3, HSD17B7, HSD3B1, HSD3B7, HSF1, HSPB1, HSPBAP1, HTATIP2, HTR1D, HUS1B, HYAL3, HYDIN, HYKK, ICE1, IFNA4, IFT20, IFT25, IGDCC3, IGF2BP3, IGFBP1, IGSF9, IL11, IL1RN, IL20RB, IL24, IL37, IL38, ILDR1, ILDR2, ILF2, IMMT, INHBB, INPPL1, INTS1, INTS13, INTS8, IQCB1, IQGAP3, IRAK1, ITCH, ITGAL, ITGAM, ITGB1BP1, ITPKA, KAT6B, KCNH3, KCNJ14, KCNK15, KCNK6, KCNN4, KCTD13, KCTD5, KHDRBS1, KIAA0586, KIF15, KIF18A, KIF20A, KIF22, KIF23, KIF3C, KIF4B, KIFC3, KISS1R, KLHDC9, KLHL35, KLK15, KLRF1, KNTC1, KPTN, KREMEN2, KRT34, KRT75, KRTCAP2, LAMB1, LAMTOR2, LCA5L, LCN1, LCN15, LDLRAP1, LEFTY1, LEMD2, LFNG, LGALS4, LGALS7B, LGALS8, LGR6, LGTN, LHB, LHFPL3, LIMA1, LIMD2, LIMK1, LIN9, LIPH, LLPH, LMNA, LMNB1, LMNB2, LMOD1, LOXL3, LPCAT1, LPCAT4, LRCH3, LRCH4, LRFN1, LRFN4, LRIT2, LRRC24, LRRC42, LRRC74A, LRWD1, LSM11, LTBP1, LTBP2, LTO1, LXN, LY6E, LY6G6F, MAD1L1, MADD, MAGEB10, MAJIN, MALL, MAN1B1, MANBAL, MAP3K10, MAP7, MAPK8IP1, MARF1, MARK4, MARVELD2, MAST2, MATN2, MATN3, MATN4, MAZ, MBOAT7, MCM10, MDFI, MED19, MED25, MED8, MEIOB, MELK, MELTF, MEN1, MESP2, MEX3C, MEX3D, MFSD2B, MGAT4B, MGMT, MGST3, MIB2, MICAL2, MINDY4, MIX23, MKI67, MLXIPL, MMP11, MMP13, MMP23B, MMP8, MORC1, MORC2, MOS, MPDU1, MPP3, MRC2, MRGBP, MRGPRX2, MROH2B, MRPL14, MRPL15, MRPL18, MRPL24, MRPL28, MRPL37, MRPL47, MRPS10, MRPS18A, MRPS22, MRPS26, MRPS5, MRS2, MS4A6E, MSANTD2, MSTO1, MSX1, MTA2, MTARC1, MTBP, MTCH1, MTERF3, MTFR1, MTG2, MTX3, MXD3, MYBL2, MYBPH, MYC, MYL7, MYLK2, MYO19, MYOG, NAA40, NAB2, NABP2, NADK, NAGA, NAGPA, NANP, NBEAL2, NCAPG, NCAPG2, NCAPH, NCDN, NCOA2, NCOA6, NCR2, NDC80, NDUFB4, NECAB3, NECAP2, NEIL3, NELFE, NFKBIE, NFKBIL1, NFYC, NGB, NGRN, NHLH1, NHLRC1, NICOL1, NID1, NIFK, NKAIN4, NMB, NOL11, NOL7, NOPCHAP1, NOS1AP, NPBWR2, NPHS1, NPHS2, NPM3, NPR2, NPTX2, NPW, NR0B2, NR1H2, NR1I3, NR5A1, NRBP2, NRM, NRSN2, NSD3, NSMCE4A, NSUN2, NT5C3A, NTAN1, NUCLEOLIN, NUDT16, NUP107, NUP155, NUP205, NUP210, NUP37, NUSAP1, NXT1, OC90, OCLN, OIP5, OLFML2B, OPA1, OPRL1, OR10A5, OR10J1, OR11H12, OR14A16, OR1B1, OR4D9, OR4K2, OR51D1, OR51F1, OR51G1, OR51I1, OR51Q1, OR52B6, OR52I2, OR52N2, OR52N5, OR5C1, OR5P2, OR6N2, ORM2, OTOR, OTOS, OTP, OVCH1, OXER1, OXT, P2RX3, P3H2, P3H3, PAFAH1B3, PAIP2, PAK1IP1, PANX1, PARP12, PARVB, PAX4, PAX8, PCBP1, PCDHA2, PCDHA9, PCDHGC4, PCLAF, PCNX3, PCYOX1L, PDCD11, PDCL2, PDE4DIP, PDGFA, PDIA2, PDRG1, PDX1, PEDS1, PEX11B, PF4, PFN2, PGAP6, PGLYRP3, PGS1, PHACTR3, PHETA2, PHF19, PHLDA2, PIGF, PIGU, PIGV, PIGZ, PIH1D1, PINX1, PITX3, PKD2L2, PKDCC, PKMYT1, PLA2G12B, PLA2G2C, PLA2G2F, PLA2G4F, PLCH1, PLEC, PLEKHF1, PLEKHO1, PLK4, PLOD3, PLSCR1, PLXNA3, PLXNB1, PNPLA5, POGK, POLA2, POLD4, POLQ, POLR2J3, POLR3GL, POMP, POP1, POR, POU2F1, PPDPF, PPFIA4, PPHLN1, PPM1J, PPP1R11, PPP1R12B, PPP1R13L, PPP1R14B, PRDM12, PRDM6, PREB, PRKCSH, PRKD2, PRKRA, PROP1, PRR19, PRR23A, PRRT3, PRSS22, PRSS36, PSCA, PSEN2, PSG6, PSMD8, PSMD9, PSMG1, PSMG2, PSMG3, PTBP1, PTCD1, PTDSS1, PTDSS2, PTGER1, PTK6, PTOV1, PTPDC1, PTPN6, PTPRN2, PTTG1, PUS7, PUSL1, PYGO2, QSOX1, QSOX2, RAB5B, RAB5IF, RABGAP1L, RABIF, RACGAP1, RAD51AP1, RADIL, RALY, RANGAP1, RAPSN, RARRES2, RBBP8NL, RBM28, RBM45, RBMXL2, RCC1, RCOR2, RELA, RETNLB, RETREG1, RFXANK, RGS11, RGS16, RGS19, RHBDF1, RHBG, RING1, RINT1, RIOX2, RITA1, RMI2, RNASE12, RNASET2, RNF10, RNF135, RNLS, RNPEP, ROBO3, ROPN1L, RPN1, RPN2, RPP25, RPP40, RPTN, RRP36, RSPH1, RUBCN, RUSC1, RUVBL1, RXFP3, S100A10, S100A11, S100A13, S100A14, S100A4, S100A6, SAAL1, SACK1H, SAE1, SAFB, SALL4, SART1, SASS6, SAXO6, SBK1, SCAMP3, SCIN, SCMH1, SCN4A, SCRIB, SCRT1, SCYL3, SDC2, SDC4, SDF4, SEC16B, SELENOH, SELL, SERINC2, SERPINA5, SERPINB6, SEZ6L2, SFPQ, SGO1, SGO2, SH2B2, SH3BGRL3, SHARPIN, SHC1, SHC3, SHISA4, SHOX2, SIGMAR1, SIMC1, SINHCAF, SIRPB1, SIVA1, SIX2, SKA1, SKA3, SLAMF1, SLAMF7, SLAMF8, SLAMF9, SLC11A1, SLC17A7, SLC17A9, SLC1A5, SLC25A2, SLC25A40, SLC26A6, SLC27A3, SLC27A4, SLC29A2, SLC33A2, SLC35B2, SLC35D2, SLC38A9, SLC39A1, SLC39A12, SLC39A13, SLC45A2, SLC45A3, SLC4A2, SLC4A3, SLC52A2, SLC5A2, SLC5A6, SLC9A5, SLC9C2, SLCO1B1, SLCO4A1, SLIRP, SLITRK2, SMG5, SMN2, SMYD2, SNAI1, SNAP47, SNRPC, SNTN, SNX8, SORBS1, SOX11, SP8, SPATA2, SPATA2L, SPATA33, SPATC1L, SPATS2, SPC25, SPDL1, SPI1, SPINDOC, SPINK7, SPINT1, SPMAP1, SPNS1, SPOCD1, SPP2, SPRR1A, SPRR1B, SRC, SRGAP2, SRPRB, SRRT, SSB, SSBP1, SSC4D, SSR2, SSTR4, ST6GALNAC4, STAU1, STK11IP, STK3, STK31, STK32C, STRN4, STX19, STX1A, STX4, STYXL1, SULF2, SULT1A3, SULT2A1, SUN3, SUPT5H, SWAP70, SYMPK, SYNJ1, SYT5, TAAR5, TAAR8, TAC1, TAC3, TACC3, TAF1A, TAFA3, TAGLN2, TAOK2, TARS1, TAS2R8, TBCC, TBCD, TBCE, TBL2, TBR1, TBX2, TBXAS1, TCF19, TCOF1, TCTN2, TDP1, TDRD10, TEAD4, TEDC1, TEDC2, TESMIN, TET1, TEX55, TFAP2A, TFAP4, TFB1M, TFRC, THAP3, TIGD4, TIMCC, TIMELESS, TIPIN, TJAP1, TLNRD1, TLX1, TM4SF1, TM4SF19, TM4SF4, TMED3, TMEM106C, TMEM119, TMEM132A, TMEM14C, TMEM151A, TMEM212, TMEM214, TMEM216, TMEM234, TMEM243, TMEM44, TMEM51, TMEM54, TMEM63B, TMEM67, TMEM69, TMPO, TMPRSS5, TMPRSS6, TMSB10, TNC, TNK2, TNNT1, TNPO3, TOMM34, TOMM5, TONSL, TOP1, TOP6BL, TOPBP1, TPD52L2, TPRKB, TPX2, TRAF2, TRAIP, TREM1, TREM2, TRIB3, TRIM11, TRIM46, TRIM51, TRIM54, TRIM71, TRIP13, TRMT6, TROAP, TRPC4AP, TRPV5, TSC22D2, TTC4, TTC5, TTC9C, TTI1, TTK, TUB, TUBA1B, TUBA1C, TUFT1, TXNDC16, UBE3C, UBQLN4, UBXN1, UBXN2B, UHRF1, ULBP2, UMODL1, UNC93B1, UPP1, UQCC2, USP35, UTP11, VARS1, VKORC1, VNN1, VNN2, VPS72, VSIG8, VSTM2L, WDHD1, WDR53, WDR62, WDR77, WFDC9, WHR1, WNT10B, XPO6, XRCC3, XTBD1, YBX1, YEATS2, YIPF1, YRDC, YWHAZ, ZBTB12, ZBTB17, ZBTB45, ZBTB7B, ZC3H10, ZC3H12A, ZC3H15, ZC3HC1, ZCCHC10, ZDHHC23, ZDHHC8, ZFAND2A, ZFP41, ZFP64, ZIC2, ZNF114, ZNF133, ZNF296, ZNF341, ZNF346, ZNF365, ZNF391, ZNF444, ZNF48, ZNF500, ZNF512B, ZNF581, ZNF593, ZNF619, ZNF629, ZNF676, ZNF679, ZNF688, ZNF695, ZNF704, ZNF707, ZNF716, ZNF771, ZNF98, ZSWIM1, ZWILCH, ZXDC, ZYX

Column: mmc2.xlsx-Table_S2D-Table_S2D_Synthetic_lethal_SL_SDL_pairs_for_single_cell_in_vivo_basal_cells_data
Genes (92): ADI1, AHNAK, AKR1A1, APLP2, APOE, APP, AQP5, ATP1A1, BAG3, BSG, CA12, CCDC47, CD44, CD63, CD81, CDH1, CHL1, CLCA4, CLDN1, CLDN4, CTSD, DST, EGFR, EGR1, EMB, EMP2, ERBB2, FCER1G, FGFR3, GPNMB, GRN, HSP90B1, HSPA1A, HSPB1, IFI27, IQGAP1, ITGB1, ITM2B, KLF5, KRT8, LAMP1, LAPTM4A, LGALS3BP, LRATD1, LRPAP1, MAST4, MPZL2, MRPS18C, MTDH, MYH9, MYOF, NDUFB1, NDUFV2, NTS, OAZ1, P4HB, PCDH7, PCLO, PDIA3, PDIA6, PERP, PLP2, PPIB, PSCA, PTDSS1, PTMS, PTN, PTPRF, RPS10, RRBP1, RTN3, RTN4, SAA1, SCGB1A1, SCNN1A, SDC4, SHISA5, SLPI, SMS, SORD, SPTBN1, SSU72, STAT1, TMBIM6, TMEM213, TMEM59, TMPRSS4, TNC, TSHZ2, TUSC3, TXNIP, ZFP36L1

Column: mmc2.xlsx-Table_S2D-Unnamed_1
Genes (1730): AADACL2, AADACL3, ABCB11, ABCB5, ABCC6, ABCG5, ABHD1, ABL2, ABTB1, ACAD9, ACADL, ACAN, ACKR3, ACOT7, ACR, ACSM2A, ACSS1, ACTBL2, ACTR5, ADAD1, ADAM2, ADAMTS12, ADAMTS14, ADCY5, ADCY6, ADCYAP1R1, ADD1, ADGRF3, ADGRG7, ADIPOQ, ADRA1D, AFP, AGAP3, AGK, AGMO, AGPAT4, AGTR1, AIMP2, AKAP5, AKAP8L, AKIRIN1, ALG3, ALMS1, ALOX5AP, ALPL, AMBN, AMN, AMOTL2, ANGPT2, ANGPTL1, ANGPTL7, ANKLE1, ANKRD17, ANKRD31, ANKRD45, ANKRD52, ANKRD53, ANKRD7, ANLN, AP3B2, AP4E1, APOA2, APOBEC1, APOBEC2, APOF, AQP1, AREG, ARFGAP1, ARFRP1, ARGFX, ARHGAP26, ARHGAP31, ARHGAP39, ARHGEF39, ARID3C, ARL6, ARMC2, ARNT, ASAP1, ASB15, ASB17, ASIC1, ASTN1, ASXL1, ASZ1, ATAD3A, ATAD3B, ATOH7, ATP13A2, ATP13A4, ATP13A5, ATP5MF, ATXN1, ATXN10, AUNIP, AUP1, AVP, AXDND1, AZGP1, B3GLCT, B4GALT7, BAALC, BACE2, BAG2, BAG6, BAIAP2, BAIAP2L1, BAK1, BARHL2, BCAN, BCAP29, BCHE, BCO2, BDH1, BDKRB1, BEGAIN, BEND3, BEST3, BHLHA15, BHLHE23, BICDL2, BIRC6, BLOC1S5, BMP5, BMP6, BMP7, BOC, BOLL, BPIFA3, BRD8, BRD9, BRF2, BRI3, BRINP3, BRMS1, BSG, BTN1A1, BTN2A1, BUB1, C14orf39, C19orf12, C1QB, C1QC, C1orf174, C1orf21, C1orf50, C2orf15, C3orf22, C3orf70, C5orf34, C7orf25, C7orf57, C8A, C8B, C8orf76, CABLES2, CABP4, CACNA2D4, CACYBP, CADM3, CALCA, CALHM4, CAMKK2, CAMKMT, CAMSAP1, CAPN11, CAPN2, CAPNS1, CAPS2, CAPSL, CAPZA1, CAPZA2, CARD6, CARMIL1, CASP5, CASQ2, CAVIN4, CBLN4, CBX3, CCBE1, CCDC117, CCDC126, CCDC137, CCDC138, CCDC150, CCDC18, CCDC181, CCDC25, CCDC3, CCDC34, CCDC80, CCDC9, CCK, CCND3, CCNL2, CCR3, CCZ1B, CD151, CD200R1, CD36, CD93, CDC20, CDC25B, CDC25C, CDC42, CDC42SE1, CDC5L, CDC7, CDCA2, CDCA7L, CDCA8, CDCP2, CDH12, CDH24, CDH4, CDIN1, CDK15, CDKN3, CEBPB, CELA2A, CENPF, CENPH, CENPK, CENPL, CENPM, CENPO, CENPP, CENPQ, CENPU, CEP135, CEP152, CEP192, CEP295, CEP41, CEP55, CEP57L1, CEP85, CERK, CERS2, CFAP45, CFAP91, CFAP92, CFD, CFTR, CGREF1, CHAC2, CHCHD2, CHCHD3, CHD7, CHN2, CHRD, CHRM2, CHRNA10, CHST10, CHST11, CHST12, CHST13, CHTOP, CIMIP2C, CKAP2L, CLCN2, CLDN18, CLDN4, CLEC16A, CLIC1, CLIP3, CLPB, CLRN1, CLSTN2, CLXN, CMAS, CMPK1, CMSS1, CNBD1, CNBP, CNGB3, CNN3, CNP, CNPY1, CNPY3, CNPY4, COBL, COCH, COG8, COL11A1, COL11A2, COL14A1, COL1A2, COL21A1, COL4A1, COL5A2, COL6A2, COL9A3, COLGALT2, COMMD1, COMMD7, COQ10B, COX17, COX4I2, COX6C, COX7A2L, CPA3, CPE, CPNE1, CPVL, CRACD, CRB2, CREB3L2, CREB5, CRIP3, CRISP2, CRK, CRYBB1, CSPG4, CSRP1, CST1, CST2, CST3, CST8, CST9L, CTCFL, CTHRC1, CUX1, CYBA, CYP11B2, CYP1A2, CYP27B1, CYP2W1, CYP3A4, CYP3A5, CYP3A7, CYP7A1, CYP7B1, CYTH2, DAGLB, DAP3, DARS2, DBF4, DBNL, DBX1, DCAF4L2, DCLK1, DCLRE1B, DCST1, DCT, DCUN1D3, DDAH2, DDIT3, DEF6, DEK, DELE1, DENND1B, DENND3, DEPDC1B, DEPP1, DFFB, DGKG, DGUOK, DIAPH3, DIPK1A, DIPK2A, DISC1, DLG1, DLGAP3, DLK1, DLK2, DLX5, DMBX1, DMRT1, DMRTA2, DNAAF2, DNAH6, DNAI3, DNAJC5G, DNMT3B, DNPH1, DNTT, DNTTIP1, DOCK1, DOCK4, DPH2, DPM2, DPPA4, DPY30, DPYSL3, DRC5, DSCC1, DSE, DSP, DST, DTL, DTNB, DUSP22, DVL1, DYNC1I2, DYNLRB1, DYNLT5, DZIP1L, E2F2, E2F3, E2F8, EBF2, ECE2, ECI2, EDC3, EEIG2, EFCAB14, EFNB2, EGFLAM, EGLN2, EHMT2, EIF2AK1, EIF2AK2, EIF2B4, EIF2B5, EIF2S2, EIF3B, EIF3H, EIF4EBP1, EIF4G3, EIPR1, ELAPOR2, ELMO2, ELOVL1, ELOVL5, ELOVL7, EML1, ENGASE, ENPP2, ENSA, ENTREP2, EOGT, EPHA8, EPO, EPPIN, EPS8L1, EPS8L2, ERBB2, ERBIN, ERCC5, EREG, ERG, ERI1, ERP29, ERRFI1, ESCO2, ESPL1, ESYT3, ETV3L, EVA1B, EVX1, EWSR1, EXOC3, EZH2, F13A1, F13B, FADS1, FADS3, FADS6, FAIM, FAM110A, FAM135B, FAM161A, FAM162A, FAM186B, FAM234A, FAM43B, FAM78B, FAM89A, FANCC, FANCE, FANCG, FANCL, FASN, FASTKD2, FASTKD4, FBRS, FBXL13, FBXL19, FBXL6, FBXL7, FBXO24, FBXO41, FBXO42, FBXO43, FBXW12, FCER1G, FCGR1A, FEM1C, FER1L6, FERD3L, FGB, FGD2, FGD4, FGD6, FGF10, FGF14, FGF23, FGG, FHOD1, FIGLA, FIRRM, FKBP5, FLAD1, FLNC, FLOT1, FMNL3, FMOD, FNDC1, FNDC7, FNTA, FOXA2, FOXB2, FOXD3, FOXD4L5, FOXG1, FOXH1, FOXI1, FOXJ3, FOXK1, FOXK2, FOXL2, FOXP4, FOXR1, FSTL1, FSTL3, FTMT, FXR2, FXYD5, FZD1, FZD2, GAL, GALNT14, GALNT17, GARIN3, GATA2, GATA6, GBP1, GCFC2, GCG, GCK, GCM2, GDAP1L1, GDF2, GDF6, GEMIN6, GEN1, GET4, GFRA2, GFRAL, GGCT, GHR, GHRHR, GHSR, GIGYF1, GINS1, GJA1, GJA3, GJB7, GK5, GLI3, GLIPR1L1, GLMN, GLP1R, GLP2R, GLRX2, GMEB2, GMNN, GMPR, GNAS, GNB1L, GNGT1, GNPAT, GORASP2, GP5, GPATCH4, GPBP1, GPBP1L1, GPC2, GPN2, GPNMB, GPR137, GPR143, GPR146, GPR148, GPR156, GPR161, GPR180, GPR183, GPR63, GPRC6A, GRAMD1C, GRB10, GREM2, GRHL2, GRID2IP, GRIK1, GRINA, GSN, GSTA3, GSTA4, GSTK1, GTF2A1, GTF2H2, GTF2I, GTF2IRD1, GTPBP10, GTPBP2, GTPBP8, GUCA1B, GUCA1C, GUSB, GYS1, GZF1, GZMB, H1-3, H1-4, HAAO, HAO1, HAS2, HAT1, HAUS3, HAUS6, HBG2, HBQ1, HCN1, HCN4, HDGF, HEPHL1, HERPUD2, HES1, HFE, HGSNAT, HHIPL1, HHLA1, HIGD2B, HIP1, HIVEP3, HLX, HM13, HMCES, HMGB4, HMGCR, HMGN4, HMMR, HMX3, HOXA1, HOXA3, HOXA6, HOXA9, HOXB13, HOXC11, HOXC12, HOXC5, HOXD12, HOXD13, HPF1, HRH1, HRH3, HS1BP3, HSD17B7, HSF1, HSPB1, HSPB7, HSPBAP1, HTATIP2, HTR3E, HUNK, HUS1, HYAL4, IAH1, IARS2, ICA1L, IFITM2, IFNA21, IFNA6, IFNW1, IFRD1, IFT122, IGDCC3, IGF2BP3, IGFBP1, IGFBP6, IGSF11, IGSF9, IKBKB, IL12RB2, IL17D, IL20RB, IL22RA2, IL36A, IL36RN, IL7, ILDR1, ILF2, ILRUN, IMMP2L, IMMT, INF2, INPP5B, INPPL1, INTS6, INTS7, INTS8, INVS, IP6K3, IQCE, IQCH, IQCJ, IQGAP1, IQGAP3, IRAK1, IRAK1BP1, IRF2BP2, IRF8, IRX2, ISL2, ITGA10, ITGAM, ITGB1, ITGB3BP, ITGBL1, ITPKA, ITPKB, JAZF1, JUND, KANK4, KBTBD11, KBTBD2, KCNC4, KCND3, KCNH2, KCNIP1, KCNJ1, KCNK12, KCNK16, KCNK17, KCNK9, KCNMB2, KCNMB3, KCNQ4, KCNS2, KCTD10, KCTD17, KCTD20, KCTD5, KERA, KHDRBS2, KIAA0319L, KIAA0586, KIAA1191, KIAA1549, KIAA2013, KIF14, KIF20A, KIF23, KIF24, KIF2A, KIF6, KIFC2, KIRREL1, KIRREL3, KLF10, KLF14, KLHL31, KNSTRN, KRT72, KRT8, KY, L3MBTL1, LACC1, LALBA, LAMA2, LAMA4, LAMB1, LAMB4, LAMC1, LARP4, LBX2, LCT, LDAH, LFNG, LGI2, LGTN, LHB, LHCGR, LHX9, LIN7A, LIN9, LIPH, LIPI, LLGL2, LMBR1L, LMLN, LMNA, LMNB1, LMNB2, LMNTD1, LMO1, LMTK2, LNPK, LPCAT1, LPCAT4, LPGAT1, LPIN1, LPP, LRCH1, LRCH4, LRFN2, LRP12, LRRC14, LRRC14B, LRRC17, LRRC18, LRRC24, LRRC3, LRRC40, LRRC42, LRRC69, LRRC73, LRWD1, LSM14B, LSMEM1, LXN, LY6E, LY6G6D, LYG2, LYZL2, LZTS2, MAD1L1, MAGI2, MAML3, MAN1B1, MAP1LC3A, MAP2, MAP3K10, MAP3K11, MAP4, MAP4K4, MAPK4, MAS1L, MBNL1, MBOAT7, MC3R, MCAM, MCCC1, MCF2L2, MCHR2, MCM10, MCOLN3, MCRIP1, MCRS1, MCUR1, ME3, MEA1, MED25, MED8, MEF2C, MEPCE, MET, METRNL, METTL21C, METTL24, MEX3D, MFAP2, MFN2, MFSD12, MFSD2B, MGAT4B, MGLL, MIPOL1, MITD1, MIX23, MKRN1, MLIP, MLN, MLNR, MLXIPL, MMP19, MMP23B, MOB3C, MOSPD3, MPHOSPH10, MPO, MPRIP, MPZL1, MR1, MRE11, MRGBP, MRM2, MROH2B, MRPL1, MRPL13, MRPL14, MRPL21, MRPL24, MRPL3, MRPL35, MRPL37, MRPL47, MRPL53, MRPS10, MRPS22, MRPS27, MRPS30, MRPS5, MRPS9, MSTO1, MTCL1, MTCL2, MTERF3, MTFMT, MTFR2, MTG2, MTHFD2, MTMR9, MTRR, MTUS2, MYBL2, MYC, MYF6, MYH15, MYL9, MYO16, MYO18B, MYOT, MYT1, NAIP, NANP, NAT14, NCAM1, NCAPG, NCAPH, NCDN, NCLN, NCOA5, NDRG1, NDUFAF2, NDUFAF4, NDUFB2, NDUFB4, NECAB1, NECAB3, NECTIN4, NEIL3, NEK4, NEK5, NELFE, NEMP1, NEUROG1, NFASC, NFATC2, NFE2, NFE2L1, NFIA, NFYA, NGF, NIBAN1, NID1, NINL, NIPSNAP2, NKAIN4, NKAPD1, NKAPL, NLRP3, NMNAT1, NMNAT3, NOBOX, NOCT, NOL3, NOPCHAP1, NOTCH1, NOTO, NOXRED1, NPBWR1, NPBWR2, NPHS2, NPR2, NR1I3, NR2C2, NRBP2, NRM, NRSN2, NSMAF, NSUN5, NT5C3A, NTNG1, NTSR2, NUCB1, NUDCD2, NUDT1, NUDT16, NUDT17, NUDT3, NUP107, NUSAP1, NYAP1, OAF, OBI1, OBSCN, OC90, OCIAD1, ODAD3, ODF2, ODR4, OIP5, ONECUT1, OPA1, OPRK1, OPRL1, OR10AD1, OR10G4, OR10W1, OR11A1, OR11H4, OR11L1, OR1N2, OR2AK2, OR2C3, OR2F1, OR2H1, OR2H2, OR2K2, OR2L3, OR2M4, OR2T3, OR4F21, OR4Q3, OR51F2, OR51G1, OR51T1, OR52E4, OR52E6, OR52E8, OR52L1, OR52R1, OR56B4, OR5C1, OR5H15, OR5H6, OR5T2, OR6F1, OR6K3, OR8A1, OR8D1, OR8D2, OR9A2, OSBPL11, OSBPL5, OSTN, OTOF, OTP, OTUD7B, OTULIN, P2RX3, P2RY1, P4HB, PACRGL, PACS1, PADI2, PAIP1, PAK2, PANX1, PAPOLB, PARD6B, PARVB, PATE2, PAX1, PCBP1, PCDHA11, PCDHA2, PCDHA8, PCDHB3, PCDHB6, PCDHB8, PCDHGA10, PCDHGA3, PCDHGA5, PCDHGA8, PCDHGB2, PCDHGB7, PCGF1, PCIF1, PCMTD2, PCOLCE2, PCP4L1, PDAP1, PDIA4, PDLIM3, PDRG1, PDS5B, PDXK, PDZD8, PEA15, PEX11B, PEX19, PGAP6, PGBD2, PGLYRP3, PGM1, PHACTR1, PHC2, PHF19, PHF20, PHLDA2, PHYKPL, PI15, PIAS3, PIEZO1, PIGS, PIK3CD, PIK3CG, PIWIL4, PKHD1, PKHD1L1, PKP3, PLA2G2A, PLAAT1, PLAG1, PLBD2, PLCH1, PLEKHA8, PLIN2, PLK2, PLOD2, PLPP1, PLSCR2, PLSCR4, PLXND1, PMP2, PMPCB, PODN, PODXL2, POFUT4, POGLUT2, POGLUT3, POGZ, POLH, POLQ, POLR1F, POLR3GL, POM121, PON3, POP1, POPDC1, POPDC2, POPDC3, POR, POTEC, POU6F2, PPARGC1B, PPDPF, PPDPFL, PPFIA4, PPHLN1, PPM1G, PPP1R12C, PPP1R3A, PRC1, PRCC, PRDM16, PRDM5, PRDM6, PRDM9, PREB, PRELID3B, PRIMPOL, PRKCSH, PRKCZ, PRKRIP1, PRL, PRLH, PROP1, PRPH2, PRR14, PRR7, PRRC2A, PRRX1, PRSS27, PRSS33, PRSS37, PRUNE1, PSMG3, PSRC1, PTCD1, PTGER1, PTGR1, PTPDC1, PTPN12, PTPN9, PTTG1, PYGO1, PYGO2, RAB5IF, RABEP2, RABL2A, RABL6, RAD18, RAD51AP1, RADIL, RAF1, RALY, RASA3, RASGRP4, RASL10B, RASSF7, RAX, RBBP8NL, RBIS, RBL1, RBM11, RBM12, RBM12B, RBM15, RBM24, RBM28, RBM34, RBM38, RBM39, RBP5, RBPJL, RC3H2, RCC1, RCC1L, RCE1, RDM1, RECQL4, RELN, REM2, REN, RER1, RESF1, REST, RETNLB, RETREG2, RFPL1, RGPD8, RGS16, RGS19, RGS20, RGS22, RHBDD2, RHPN1, RIMS2, RIOX2, RIPK1, RIPK2, RIPOR2, RIPPLY3, RLIG1, RMND1, RNASE2, RNASEH1, RNASEL, RNF10, RNF103, RNF114, RNF168, RNF17, RNF180, RNF181, RNF19A, RNF216, RNF217, RNF26, RNPEP, ROBO1, ROPN1B, ROPN1L, RP9, RPAP2, RPE65, RPL7L1, RPN1, RPP25, RPP40, RPRD1B, RPS6KB1, RPS6KC1, RRAGC, RREB1, RRP36, RTCA, RTEL1, RTF2, RTKN, RUBCNL, RUMY1, RUMY4, RUSC1, RXFP3, RXRG, RYR2, S100A11, S100B, S100PBP, S1PR1, SACK1B, SACK1D, SACS, SAMD9, SAMHD1, SASS6, SAXO6, SCAF1, SCAF4, SCAMP3, SCAMP4, SCARF2, SCG5, SCML4, SCRIB, SCRN1, SCUBE3, SCYL3, SDC3, SDCBP, SEC14L1, SEC22A, SELE, SELP, SEMA3E, SEMA4D, SEMA6C, SENP3, SERF1A, SERPINB6, SERPINB9, SERPINF1, SERTAD1, SERTAD2, SERTM1, SETDB1, SGCB, SGCG, SGIP1, SGO2, SH2B2, SH2D2A, SH2D6, SH3BP5L, SH3GLB1, SH3PXD2B, SI, SIK3, SIM1, SIM2, SIPA1, SIPA1L2, SIRPA, SIRT5, SKI, SKP2, SLA, SLC10A5, SLC12A5, SLC13A3, SLC13A4, SLC15A2, SLC16A1, SLC16A10, SLC17A7, SLC17A9, SLC19A1, SLC19A2, SLC22A16, SLC25A15, SLC26A4, SLC26A6, SLC26A7, SLC2A5, SLC2A7, SLC30A5, SLC33A2, SLC35A4, SLC37A3, SLC39A12, SLC41A3, SLC44A4, SLC4A10, SLC4A2, SLC4A5, SLC50A1, SLC52A2, SLC5A6, SLC67A2, SLC6A15, SLC71A1, SLC7A9, SLC9A2, SLC9A5, SLC9A8, SLC9C2, SLCO2A1, SLCO4A1, SLF1, SLITRK3, SLX9, SMC4, SMN1, SMTNL2, SMYD3, SMYD5, SNAPC2, SNAPC4, SNRNP27, SNRNP48, SNX10, SNX33, SNX8, SOAT1, SOCS1, SORBS2, SOX11, SP8, SPACA1, SPC24, SPC25, SPDEF, SPDYE1, SPDYE3, SPINK1, SPMIP2, SPOCD1, SPON2, SPTA1, SPZ1, SQLE, SRD5A3, SRF, SRGAP1, SRGAP2, SRRT, SRSF10, SRSF6, SSBP1, SSC4D, SSTR4, SSU72, ST3GAL3, ST3GAL4, ST3GAL6, ST6GALNAC3, ST6GALNAC4, ST7, ST8SIA6, STAC3, STAMBP, STAU1, STEAP4, STIL, STK31, STMN1, STOM, STOX2, STPG4, STRN, STRN4, STX1A, STXBP5, SUCO, SULT1A2, SUN5, SUPT20H, SYBU, SYCE1L, SYCP2L, SYNCRIP, SYPL2, SZRD1, TAAR5, TAC1, TACR2, TAF12, TAF1A, TAF1L, TAF8, TAGLN, TAL1, TANGO6, TARBP1, TAS2R1, TAS2R20, TAS2R3, TAS2R38, TAS2R41, TAS2R5, TBATA, TBC1D1, TBC1D20, TBC1D32, TBCD, TBCE, TBL2, TBX19, TBX2, TBXAS1, TCEANC2, TCF19, TCHP, TEAD4, TEC, TEKT4, TES, TEX30, TEX55, TFAP2D, TFB2M, TFG, TFR2, THAP3, TIAM2, TICAM2, TICRR, TIE1, TIMCC, TIMELESS, TIPIN, TJAP1, TLL1, TLR5, TLR8, TLR9, TLX2, TM4SF4, TM7SF3, TMEM108, TMEM131, TMEM177, TMEM184A, TMEM196, TMEM202, TMEM209, TMEM67, TMEM69, TMEM79, TMEM81, TMEM86B, TMEM9, TMPO, TMTC2, TMUB1, TNFAIP1, TNFAIP3, TNFRSF12A, TNFSF13B, TNIK, TNK2, TNNC2, TNNT3, TNP1, TOE1, TOMM22, TOMM5, TOMM6, TONSL, TOP1MT, TOR1AIP1, TOR1AIP2, TOX4, TP53I13, TPD52L2, TPM2, TPPP, TPRKB, TPX2, TRA2B, TRAIP, TRAPPC14, TRHR, TRIM11, TRIM42, TRIM46, TRIM58, TRIM60, TROAP, TRPC4AP, TRPM5, TSACC, TSC1, TSC22D2, TSLIG2, TSPYL6, TSSC4, TTBK1, TTC27, TTC31, TTC4, TTF1, TTLL2, TTPA, TUB, TUFT1, TULP2, TWIST1, TXLNA, TXLNB, TXNDC12, TXNRD3, TYW2, UBALD2, UBE2Q1, UBE2V1, UBE3D, UBE4A, UBL4B, UBN2, UCN, ULBP2, ULK4, UMODL1, UNC5C, UPK1A, UPK2, UQCC2, UQCC6, URGCP, USF2, USH2A, USP13, USP2, USP22, USP42, USP43, USP45, USP48, USP49, UST, VAMP3, VASH2, VAX1, VAX2, VGLL2, VHL, VIRMA, VKORC1, VKORC1L1, VNN1, VPS25, VPS35L, VSX1, VSX2, VTN, VWDE, VXN, WDFY2, WDFY4, WDR53, WDR73, WDR75, WDR76, WDR77, WFDC8, WNT2B, WWTR1, XKR4, XRCC5, XXYLT1, YAE1, YBX1, YEATS2, YIPF2, YTHDC1, YTHDF1, ZAR1L, ZBBX, ZBED8, ZBTB39, ZBTB49, ZC3H14, ZC3H3, ZC3H8, ZC3HAV1, ZC3HAV1L, ZC3HC1, ZDHHC12, ZDHHC2, ZDHHC23, ZFC3H1, ZFP69, ZFP91, ZFPM2, ZGPAT, ZHX3, ZIC4, ZKSCAN1, ZKSCAN5, ZMYM1, ZMYM2, ZMYM5, ZNF117, ZNF133, ZNF138, ZNF16, ZNF160, ZNF239, ZNF280D, ZNF282, ZNF3, ZNF318, ZNF326, ZNF335, ZNF337, ZNF341, ZNF347, ZNF394, ZNF423, ZNF433, ZNF444, ZNF512B, ZNF513, ZNF579, ZNF592, ZNF598, ZNF622, ZNF623, ZNF679, ZNF680, ZNF695, ZNF697, ZNF703, ZNF704, ZNF705D, ZNF707, ZNF716, ZNF738, ZNF777, ZPBP, ZSCAN12, ZWILCH

Column: mmc2.xlsx-Table_S2E-Table_S2E_Synthetic_lethal_SL_SDL_pairs_for_single_cell_in_vivo_epithelial_cells_data
Genes (121): ADAM9, AGR2, AGR3, ANG, ATF4, C16orf89, C6, CAPSL, CCDC17, CCDC33, CCL15, CCL3, CCL4, CD164L2, CD59, CD63, CD68, CENPM, CES1, CFAP144, CFAP276, CFAP90, CHMP2A, CIMIP1, CST6, CXCL16, DNAH5, DPCD, DPY30, DSTN, DYDC2, ECRG4, EFCAB10, EFHC1, FABP6, FCER1G, FGF14, FOLR1, FXYD1, FXYD3, GDF15, GET1, GSTA1, GSTA2, GSTP1, HERC6, HOATZ, HOPX, HSD17B13, HSP90AA1, HSPA6, IFI27, IFI30, IFI44L, IFIH1, IFIT1, IFIT3, IFT25, IFT57, IGFBP5, IK, ITGB8, JUNB, JUND, JUP, KCTD12, KLF5, LAPTM4A, LPCAT4, LRRIQ1, LXN, MAFB, METRN, MGST3, MLF1, MNS1, MORN5, MRPS24, MSMB, NFKBIA, NME5, NQO1, OSCP1, PACRG, PARP14, PARP9, PDLIM4, PLAAT2, PROM1, RAB11FIP1, RIGI, ROPN1L, RPL13A, RSAD2, RSPH1, RSPH9, RUVBL1, SCGB1A1, SEC14L3, SERPINB2, SGK1, SHFL, SLC3A2, SNTN, SPA17, STAT1, STOML3, TAP1, TEKT1, TFF3, TMEM59, TMEM67, TMT1A, TNFSF10, TRIP13, TSPAN19, TSPAN8, TUSC3, WDR54, XAF1, YIPF4
